Paper: PMC10701916
Source: Rummagene, which extracts columns of genes from supplementary tables. Genes are given as human symbols even where the study used another organism, and not in the table's order.

Column: Table_1.XLSX-Supplementary_Table_2-Supplementary_Table_3_-_Overview_and_primer_and_probe_sequences; Table_1.XLSX-Supplementary_Table_3-Amplification_protocols
Caption: Click here for additional data file
Genes (7): TLR2 TLR4 IL17A IL10 IL12B IL6 SLCO2A1
